Paper: PMC4911693
Gene lists read by software from the paper's tables and supplementary files (Rummagene). Names were converted to human gene symbols, whatever the organism studied; row order is not kept.

Column: 13059_2016_991_MOESM4_ESM.xls-CircRNA_candidates_in_hESCs-Gene_symbol
Genes (123): SMARCA4 COMMD10 CHD1 HECTD1 SCYL2 XRN2 SLC9D1 GTF2F2 CUL5 RAD17 MED17 TAF2 RSF1 LEMD3 TRAPPC10 NOL9 MAP4K5 SYNE2 SGMS1 CDCA2 XRCC4 CHD6 USP10 FOXJ3 ZNF106 CLTA SHOC2 CCAR1 HMBOX1 IBTK MASTL SAFB2 TTC39C AGPAT5 ZFC3H1 ZBTB44 LRCH3 SLMAP PCCA ANKRD12 AP4S1 USP1 MKLN1 FER DCUN1D4 CPSF6 FAT1 SLC4A7 EFCAB13 WDR20 PARP4 PHAX POLA1 WBP4 EMSY RPRD1A ANKRD26 TMEM41B QSER1 FGD6 FGFR1 BPTF ZNF577 UBR1 AFDN TRA2A FBXL13 TASP1 TBC1D31 TCEA1 PUS7 TRIM37 GPBP1 PRRC2C RFWD3 USP48 EXOC2 NPM1 MSANTD3-TMEFF1 KMT2E NSD2 AKAP7 HP1BP3 AARS1 AP3S1 MIB1 CCDC18 DNAH14 PRKDC PIK3C3 MAN1A2 SACS TET1 CDK13 CCT6A BEND7 PTK2 DPP8 HLTF CEP95 LARS1 RTF1 GMPS SPECC1 FAT3 ACSS3 ASCC3 SCFD1 BRWD1 AGTPBP1 RERE PSMA3 SLC17A5 CYP39A1 ATXN2 DLG1 AURKA WNK3 TMTC4 EMC2 TRPC1 EMILIN2 NECTIN3
